Gene lists read by software from the paper's tables and supplementary files (Rummagene). Names were converted to human gene symbols, whatever the organism studied; row order is not kept.

Genes (7): COPB1 MCM2 MSH2 PABPN1 PARP1 SMARCB1 SRSF5
Column: nihms819276.nxml--Protein_symbols
Caption: serine peptidase 1 (HTRA1) and retaining only nuclear proteins. A total of 12 proteins (**Table 1**)  Proteins interacting preferentially with the DUX4 promoter probePARP1MSH2MCM2SFRS5IF4A3HNRDLIF2B1PABP2TADBPKC1DSNF5COPB

Paper: PMC5051271
